Source: Rummagene, which extracts columns of genes from supplementary tables. Genes are given as human symbols even where the study used another organism, and not in the table's order.

Genes (31): B3GAT1, CCR1, CCR5, CCR6, CCR7, CD2, CD3E, CD68, CD7, CD79A, CD8B, CSF1R, HAVCR2, IL10, IL13, IL21, IL7R, IRF5, ITGAM, LAG3, MS4A4A, NRP1, NT5E, SLAMF6, STAT5A, STAT6, STIM1, THBD, TIGIT, TOX, VSIG4
Column: 10528_2023_Article_10378.nxml-Table_2-Description

Paper: PMC10902024
